Gene lists read by software from the paper's tables and supplementary files (Rummagene). Names were converted to human gene symbols, whatever the organism studied; row order is not kept.

Genes (10): ALCAM, CD44, CDH1, DGAT2, FASN, HMGCR, PLIN1, PLIN5, SNAI1, VIM
Column: ijms-22-10102.nxml--Gene
Caption: ABI 7900HT Real-Time PCR System (RT-qPCR) (Thermo Fisher Scientific). Primer sequences are listed in **Table 1**  List of Primers Used for RT qPCR analysisβ ActinCD44CD166VIMECADSNAILHMGCRFASNDGAT2PLIN1TIP 47PLIN5

Paper: PMC8466244
